Paper: PMC9878702
Source: Rummagene, which extracts columns of genes from supplementary tables. Genes are given as human symbols even where the study used another organism, and not in the table's order.

Column: Table_2.xlsx-Supp_Table2A-Unnamed_3
Caption: FDR-adjusted p < 0.05, a network of 107 OUD down-regulated genes (Figure 3A and **Supplementary Table 2A**)  Click here for additional data file
Genes (292): PLD1, FOSB, CELSR1, DCN, CYP27B1, STRA6, ZNF648, EGR1, DUSP1, PKHD1L1, SMPDL3B, FOXI2, CALCR, FZD7, SCML4, ECRG4, PABPC4L, POU5F1B, GBX2, MEPE, DNAJC5B, SLC25A21, EGFL6, TP73, MCOLN3, ATF3, TNFRSF8, UGT3A2, SLC38A4, ETV3L, GJA3, BTG2, NCMAP, TMEM100, PM20D1, FAM20A, CAPN12, SEC14L4, F2RL2, GALNT12, WNK4, TAC1, SLC16A12, NR4A2, SLC37A2, PRLR, MXRA5, G0S2, GPC6, AREG, AOX1, MEOX2, INSC, SLC9A2, CD28, EGR2, TTLL10, KANK4, MYO18B, PDGFD, MCTP2, PTPRH, TMEM252, CNGB3, PDE6A, TIGIT, ECM2, PKP2, ARC, COL6A3, NPSR1, FSHR, BNC2, CLEC1A, NPPB, CSRP3, CD177, AFAP1L1, KCNK5, IRX3, IL2RB, FGL2, THSD4, KLHL14, GATA3, CCL26, C2CD4B, MARVELD3, DPP4, PMEL, ASB9, PTGDR, DUSP4, FBN2, CEMIP, TMEM37, DNAH8, COL2A1, XPNPEP2, KCNJ2, TTN, IGFBP5, CENPF, LOXHD1, SLC26A7, CALHM5, MUC5AC, C1QTNF7, SEMA3C, PTPN22, TRIM6, FBXW10B, RASSF10, ACKR5, SLFN12, NID2, SFRP1, NIPAL1, CAPN6, CER1, POU5F2, TRPC3, PLA2R1, MFAP5, MPEG1, RCSD1, SMYD1, TWIST1, BMP6, RAG1, WNT16, LRRIQ3, KLK10, DHH, CLDN7, CLIC6, CHRM5, ENPP6, TRABD2B, LTBP2, TRDN, MIXL1, SLC32A1, CDON, EGR4, DGKK, KCNJ13, KLHDC7A, LRIG3, ANGPTL5, UPK1B, EOMES, FOS, CHRNA1, CLIC5, CYP4B1, NR4A3, ADGRG2, GPAT3, KLF2, APOBEC3D, PKP1, MYO5B, CPED1, ADAMTS6, CYP3A4, TNFRSF11B, DUSP10, LAYN, IGSF10, TMEM200B, OGN, NR4A1, SELE, RHO, PAPPA2, COL4A6, KDELR3, CHODL, MYRFL, DCAF4L1, CD5, TMEM26, KIAA1210, ITGBL1, CHRNA10, ALX4, CAPN13, REM2, TEX38, AGTR1, SCARA5, PHLDB2, NDNF, LMX1B, IQGAP3, ITIH2, AGMO, RTL4, SEMA3D, DSG2, TRPV4, BMP4, CXCL2, EPPK1, POSTN, SLC47A1, SLC26A3, NPFFR2, ANKRD55, PCOLCE2, ADAMTSL1, BNIP5, FREM1, ZNF124, ADAMTSL3, SIX2, LRRC17, CHN2, PTGER2, HTR2B, GMNC, CYP26A1, PRSS54, NUP62CL, TENT5A, SHISA2, IGF2, CR1, GP5, SAMD9, SNTG2, KLF5, FNDC1, QRFPR, FAT4, SLC38A8, GPX8, ARL4D, GPR3, MID2, COL8A2, PIEZO2, PAPPA, POF1B, GAS2, SLC35G1, PRDM6, XIRP1, CYP8B1, LYVE1, DCSTAMP, SLC26A2, SLC6A20, FMO1, NMU, VGF, DMRTA2, TCHH, ATP8B3, HSD11B1, PGR, MBOAT1, LRRC46, SULF1, LEPR, GJB2, ARHGEF35, HEPACAM2, TGM1, NPNT, SIGLEC1, F11, COL9A3, FOXC1, PNOC, OLFML2B, VCAM1, NLRP14, OLFML1, ONECUT1, EGFLAM, KLF4, TXNIP, POU2F3, TSPAN18, GPR183, SYNPO2L, ECEL1, CDC50B, ABRA, RAET1E

Column: Table_2.xlsx-Supp_Table2B-Unnamed_3
Caption: FDR-adjusted p < 0.05, a network of 107 OUD down-regulated genes (Figure 3A and **Supplementary Table 2A**)  Click here for additional data file
Genes (360): TMEM252, CDH1, TTLL10, SLC6A20, SPINK2, XPNPEP2, TXNIP, F11, NPNT, MPEG1, DUSP1, STRA6, SFRP1, PMEL, KIAA1210, OLFML2A, COL6A6, CPED1, NCMAP, HASPIN, AQP8, MARVELD3, CXCL2, SLC25A21, KLHL14, CLTCL1, SCML4, NPAS4, LRIG3, DUSP4, SNTG2, NR2E3, LRRIQ3, SLC6A13, NDNF, PLA2R1, SAMD9, SPATA22, GMNC, NR4A2, TP73, ANPEP, SLC23A1, SLC12A1, ALLC, IL2RB, KLHDC7A, PTGFR, CXCR4, ABCG5, RCSD1, CENPF, TTN, CALCR, LMX1B, CSRP3, VSX2, CLIC5, SYNPO2L, UPK1B, FAP, ALX4, CR1, FZD7, DGKK, PTCHD4, NIPAL1, ATP12A, TMEM45B, DPP4, C2CD4B, CCDC33, NFKBID, TMEM26, PLD1, SMYD1, FMO1, VWDE, PKP1, TCHH, SLC9A2, NUP62CL, FCGR2B, MMP28, ABCC3, LEPR, NR4A3, ITPR3, ECRG4, CHST4, EGR4, UGT3A2, AGTR1, SLC16A12, PM20D1, ADGRG2, GJA3, OLFML2B, CRABP2, E2F7, GPX8, PLEKHG4B, IQGAP3, CD28, GPC6, TENT5A, SLCO4C1, SLFN12, DACT2, DCN, CXCL8, HCRTR2, RAG1, TIGIT, CTSK, THSD4, KCNJ2, PKHD1L1, TRIM6, ST6GALNAC2, SLC5A5, MYO5B, ONECUT1, FAM20A, OLR1, OSR1, WNT16, CA5A, POSTN, KDELR3, EOMES, UACA, POF1B, TRPC3, CDON, DSP, CYP4B1, KLF5, TMEM100, COL8A2, EGFL6, GEM, KCNK5, SLC35G1, DSG2, FOSB, GAS2L3, MUC3A, FAM180A, TRDN, WFIKKN2, PTPN22, HSD11B1, EBF3, DCAF4L1, COL2A1, NID2, DUSP2, HCAR1, MIXL1, SEC14L4, LOXHD1, ANKRD36B, SOST, PHLDB2, MRC1, PKP2, CDC50B, MID2, CAPN14, KLK10, KANK4, ABCA8, PRSS54, FOXI2, SSTR5, DUSP10, FPR3, MAP3K15, CYP3A4, FBXW10B, FNDC1, FOXD2, CYSLTR1, EFNA4, CAPN6, ANKRD55, TNFRSF11B, QRFPR, PABPC4L, GBX2, ITGA10, TMEM200B, SIGLEC1, KLF4, GSTA1, CHRNA1, IQGAP2, PROKR2, FOXD1, ARC, SFRP2, PMFBP1, JUNB, SLC6A5, CLEC5A, EYS, EGR2, IGFBP5, PDGFD, LORICRIN, PRSS56, FOXS1, COL4A6, G0S2, TCP11, METTL21C, SEMA3E, NMBR, COL9A3, ADAMTS14, PCSK9, ECM2, CLIC6, MRC2, NIPAL4, AREG, COL6A3, BAMBI, SEMA3D, CHN2, PRLR, PRDM6, SMPDL3B, CKM, CEP152, ADAMTS6, IL1RAPL2, CLEC4M, RTL4, COL13A1, CLEC1A, SIX1, SLC22A2, SLC26A7, SCNN1A, PPP1R17, CNGB3, PTK7, CEMIP, PGR, AFAP1L1, ZNF124, PAPPA2, DAB2, EGFLAM, HFE, IGSF10, MEOX2, SCARA5, PTGDR, POU2F3, FAT4, GPAT3, CXCL3, ADGRG6, GAS2, GALR1, JAM3, TNIP3, SERPINH1, GPR3, ADAMTSL1, MBOAT1, SLC47A1, CALHM5, PTGER2, SLC16A5, RP1L1, RASSF9, BMP4, SLC38A4, MCTP2, SULF1, C1QTNF7, CYP26A1, LAMA3, LRRC17, EGR1, RASSF10, ITGB1BP2, TRIM63, PROX2, SLC26A2, BNC2, ADGRA2, GATA3, DCSTAMP, ABRA, TAC1, OGN, CCN3, CYP8B1, MXRA5, PDE6A, SEMA3C, COL1A2, KCNJ13, CALCB, KNL1, SLC37A2, RHO, CILP, FBN2, ITGBL1, HEPACAM2, TSPAN18, TRIM29, PRR15, LAYN, CTSV, ADAMTSL3, LAMB3, SLC6A4, RFLNA, ZNF648, EPPK1, TRABD2B, TDRD1, SNED1, ITK, OLFML1, ESRRB, FREM1, PIEZO2, TRPV6, APOBEC3D, ATF3, MFAP5, PTPRH, SHISA2, VCAM1, ANGPTL5, SULT1C2, FOXC1, CDC42BPG, BTG2, SPTLC3, F2RL2, FGL2, FSHR, TWIST1, GALNT12, FOS, IL17REL, FYB2, IGF2, PAPPA, ENPP6, XIRP1

Column: Table_1.xlsx-SuppTable1a_BA9_mRNA_FDR_0_05-Supplemental_Table_1A_Differentially_expressed_genes_in_BA9_brain
Caption: 347 decreased, after controlling for age, sex, PMI, RIN, and pH (Figure 2 and **Supplementary Table 1A**)  Click here for additional data file
Genes (397): FER1L6, HEPACAM2, GPAT3, PTPRH, RCSD1, CYP26A1, EGR4, ANKRD55, BCL2A1, NR4A3, CD177, GFRA3, LSR, PTCHD4, TTN, NIBAN3, TMEM200B, TAC1, WNT16, SVEP1, KNL1, SNTG2, MFAP2, SLC6A20, TUBA4B, S100A8, SIX2, CP, PAPPA, IGSF10, LENG1, AFAP1L1, CLIC5, ADGRG1, TUBB2B, ANKRD36B, SBNO2, HHIPL2, ADAMTSL3, ADAMTSL1, ECHDC3, AKNAD1, VCAM1, SLC16A12, GCGR, SEMA3D, SLC16A3, NPNT, RGS2, ART5, LIF, CHI3L1, ENPP6, VWDE, FAM20A, LAYN, PLD1, NLRP14, PGR, MIXL1, GAS2, FAP, FAM163A, BMP5, GBX2, PRDM6, NID2, ST6GALNAC2, TRPC3, CXCL3, GMNC, FCGR2B, TP73, DSP, LRRC3B, F2RL2, STYXL2, ITGB3, KDELR3, PIEZO2, ANPEP, F11, SLC26A7, LRRC46, SHISA2, AP1M2, CASS4, SPTBN5, DUSP2, REM2, MCTP2, CDRT4, STRA6, IGFBP6, RHO, CPO, NPFFR2, CXCL5, TWIST1, F3, FPR2, ITGB1BP2, SYNE4, MEI1, PM20D1, ACY3, SMPDL3B, CDON, FNDC11, CENPF, SLC38A4, SLC37A2, DUSP4, FOXD2, CEMIP, MEOX2, PROKR1, RHPN2, MT1M, CRABP2, C4orf54, CAPN9, ITGBL1, FAM180A, C1QTNF7, ABRA, DCSTAMP, NFKBID, CNN3, PRSS56, FMO1, LRRN4CL, TGM1, CCDC33, CD5, MAGEE2, MYO18B, CYP4B1, QRFPR, NPBWR1, PKHD1L1, TDRD1, ARC, GPR3, DDAH2, CIMAP1C, CPXM2, FOSB, GP5, KLF4, MRC2, SAMD9, ALX4, PDE6A, SCNN1A, SLC6A5, PAPPA2, KANK4, PI15, PPP1R15A, LRRC17, FGL2, ATF3, CLCN1, ABCC3, TIGIT, MPEG1, ANXA13, PTK7, TSPAN1, KLHL38, TG, SLC9A2, EGFLAM, SLC16A5, SCARA5, SLC38A8, VGF, ITGA2B, FGF10, MXRA5, RASSF9, PDGFD, VSX2, POSTN, CAPN12, AOX1, S100P, OTOA, MT2A, FNDC1, LAMB3, LGALS12, COL2A1, COL4A1, CELSR1, SFRP2, MUC12, CYP27B1, OTOL1, SULF1, CYP3A4, PRLR, SLC35G1, LRIG3, TM6SF2, IRS4, TNNT3, GPX8, CD93, BNC2, ARL4D, TEX38, SLC25A21, PTGDR, CHRDL1, FAT4, SLC6A4, TRIM29, SLCO4A1, NPSR1, GALNT5, TSPAN18, SLC32A1, CDC50B, ATP8B3, CTSW, RASSF10, TNIP3, FOXD1, COL9A3, NIPAL1, NUTM2G, COL4A6, FZD7, COL4A2, SLC23A1, CHST4, FOXH1, RAG1, SPINK2, CLDN7, OLFML2B, GJA3, NPW, OGN, IGFLR1, DCLK3, DMKN, ALLC, EDN1, LYN, PROKR2, CEP131, LAG3, IQGAP3, FLT3, TENT5A, LAMA3, MYO1A, CDC20, TMOD4, HTR2B, XPNPEP2, CHRNA10, TMPRSS6, THSD4, DUSP1, TMEM37, PRRT1B, PCOLCE2, BATF, MYO5B, EGR1, CTSK, HILPDA, PABPC4L, FOS, PKP2, TMC3, SFN, G0S2, PLA2R1, MEPE, EGR2, BMP4, ZNF683, PRRC2A, CSRP3, SPMIP8, TRDN, FBXW10B, FLNC, CLTCL1, ZNF648, NRTN, NR4A2, CHRNA1, KCNRG, HCRTR2, NPAS4, ADGRG6, ARID3C, TICRR, MUC3A, KLHL14, ANGPTL5, APOL5, NR4A1, PNOC, GALNT12, ESRRB, CNGB3, SIX1, FGF2, FHIP1A, MID2, NCMAP, BNIP5, ECRG4, COL8A2, MS4A8, METTL21C, DNAH3, LRRIQ3, DGKK, C1QTNF12, CLIC3, SLC47A1, GPC6, AGAP6, PCSK9, AQP7, OSTN, KLHL33, SERPINC1, AREG, WNK4, NMU, CYP4A11, KLK10, CHRM5, ZNF124, SFRP1, CACNA1F, B3GNT8, ACP5, CDC42BPG, SLC26A2, SMYD1, KLF5, KLRG2, EGFL6, FOXC1, HSPA6, FSHR, ITIH2, LEPR, CALHM5, DUSP10, TROAP, ASCL2, SLC22A2, ADAMTS9, ISLR, FOXC2, ECEL1, CLIC6, SPTLC3, FREM1, MBOAT1, RP1L1, UGT3A2, PTPN22, MT1X, HAMP, FPR3, PRSS54, CYSLTR1, GPR183, SIGLEC1, NDNF, CDH1, TCHH, EPPK1, KCNJ2, PXDC1, GALR1, TMEM26, PLSCR1, CR1, MT1A, CXCL2, DPP4, PKP1, BAMBI, GALR2

Column: Table_1.xlsx-SuppTable1a_BA9_mRNA_FDR_0_05-Unnamed_1; Table_5.xlsx-Supp_Table5-Supplemental_Table_5_Differentially_expressed_BA9_genes_with_module_membership_and_miRNA_targeting
Caption: 347 decreased, after controlling for age, sex, PMI, RIN, and pH (Figure 2 and **Supplementary Table 1A**)  Click here for additional data file
Genes (397): TICRR, NPSR1, PKHD1L1, LAYN, OTOA, FPR2, ADGRG6, S100P, TMEM37, BNC2, PRDM6, CD177, FOXC1, MCTP2, COL8A2, KLF4, SLC16A12, MEI1, IGFBP6, SAMD9, CRABP2, NPBWR1, APOL5, PIEZO2, TMC3, NPAS4, PCSK9, TMPRSS6, ADGRG1, POSTN, IGSF10, DPP4, NIPAL1, SLC6A5, PI15, HILPDA, GAS2, PABPC4L, LYN, RASSF9, CHRM5, MT1M, ANGPTL5, SLC37A2, CYP3A4, PPP1R15A, FOXC2, AREG, FLT3, NPNT, STRA6, CHRDL1, NR4A1, SIX2, ANXA13, XPNPEP2, VCAM1, UGT3A2, TDRD1, GBX2, ARID3C, CD5, RAG1, BMP4, DUSP2, PLA2R1, NR4A2, LAG3, SLC26A2, SLC6A4, MT1A, PDGFD, COL4A6, MAGEE2, MYO18B, FER1L6, WNK4, DGKK, ATP8B3, MBOAT1, ABCC3, MEPE, SCNN1A, PNOC, KNL1, FNDC11, LRRC3B, MEOX2, TP73, CYP4B1, DUSP4, ENPP6, NR4A3, PTPRH, TUBA4B, F11, VGF, NPIPB3, SPTBN5, FOXH1, LAMB3, PXDC1, SLC47A1, LEPR, PDE6A, CYP26A1, FOS, ECEL1, WNT16, AQP7, OLFML2B, QRFPR, PTCHD4, FNDC1, KDELR3, SLC38A4, FOSB, ACY3, SLC22A2, CNGB3, HAMP, KLK10, ADAMTSL1, SEMA3D, ANPEP, CENPF, BMP5, GP5, TRPC3, SLC38A8, SLC23A1, GPR3, ART5, CDC42BPG, EGR2, MUC3A, NUTM2G, TM6SF2, TNNT3, TEX38, SYNE4, BCL2A1, FAM180A, FAM163A, PAPPA2, LGALS12, SBNO2, DCSTAMP, EGR4, CHST4, TAC1, ASCL2, GCGR, CSRP3, FMO1, ITGB3, CD93, CELSR1, CDON, S100A8, METTL21C, PKP2, LRRC17, TMEM200B, CAPN12, AOX1, TGM1, AGAP6, HHIPL2, GALNT5, GALR2, PM20D1, DDAH2, TRIM29, NPW, IRS4, PLD1, RHO, AKNAD1, EGFLAM, TWIST1, PRSS54, ALX4, TCHH, FOXD2, CXCL5, CLTCL1, FBXW10B, BATF, PRLR, MUC12, VWDE, TIGIT, ECRG4, CLCN1, TENT5A, TUBB2B, CLIC5, C1QTNF12, COL2A1, EGFL6, ZNF648, MS4A8, ADAMTS9, CEP131, LRRIQ3, SLC32A1, TG, PRRT1B, DNAH3, ARL4D, NID2, SMPDL3B, CYSLTR1, KCNRG, ARC, ZNF124, ZNF683, FCGR2B, CIMAP1C, SLC35G1, ATF3, GFRA3, DCLK3, KLF5, MRC2, CHRNA1, REM2, LRRC46, NDNF, AP1M2, MPEG1, LRRN4CL, NMU, ABRA, ACP5, OTOL1, IGFLR1, COL4A1, CEMIP, ITGB1BP2, SLC9A2, OSTN, GALNT12, CASS4, TMOD4, KANK4, MT2A, CPO, GALR1, CTSW, NLRP14, THSD4, MXRA5, CHI3L1, IQGAP3, FAT4, FREM1, MYO1A, FAM20A, CXCL2, BNIP5, SFN, DMKN, ITGA2B, EGR1, CR1, GJA3, RP1L1, ESRRB, TNIP3, ITIH2, COL4A2, LIF, SIX1, FGL2, F3, TTN, TSPAN1, LSR, PROKR1, VSX2, CACNA1F, DSP, RHPN2, GPR183, SPINK2, FGF2, SCARA5, SPTLC3, GPC6, SULF1, FLNC, FAP, SHISA2, NIBAN3, CDH1, SLCO4A1, ALLC, SFRP2, ANKRD36B, ST6GALNAC2, ITGBL1, SLC6A20, MYO5B, PRSS56, CHN2, CP, PROKR2, PRRC2A, EPPK1, DUSP1, CDC50B, SFRP1, NCMAP, KCNJ2, PCOLCE2, GPAT3, HEPACAM2, CYP4A11, CALHM5, HSPA6, CAPN9, KLHL14, C1QTNF7, CCDC33, G0S2, COL9A3, SPMIP8, FOXD1, LRIG3, TROAP, LENG1, OGN, ANKRD55, CLIC3, GMNC, FPR3, F2RL2, CLDN7, ISLR, CNN3, PAPPA, NPFFR2, RCSD1, CDRT4, RGS2, NFKBID, AFAP1L1, DUSP10, FZD7, SLC16A5, EDN1, CYP27B1, ECHDC3, LAMA3, MID2, CPXM2, PLSCR1, FSHR, PGR, MFAP2, HCRTR2, SVEP1, CHRNA10, B3GNT8, BAMBI, SLC16A3, GPX8, NRTN, SMYD1, ADAMTSL3, TRDN, RASSF10, SLC26A7, SERPINC1, HTR2B, TSPAN18, CTSK, MT1X, FHIP1A, MIXL1, CDC20, KLHL33, PTK7, SIGLEC1, SLC25A21, CLIC6, PTPN22, SNTG2, KLRG2, FGF10, CXCL3, TMEM26, KLHL38, PKP1, PTGDR
